Source: Rummagene, which extracts columns of genes from supplementary tables. Genes are given as human symbols even where the study used another organism, and not in the table's order.

Genes (30): GRM7 ELL2 BAZ2B LEPROTL1 NDST4 CCNY GJD4 GBE1 SYCP2 TRPC4 NR4A2 KCND3 PAH KIF21B ESRP2 FGD5 GHR DAB2IP IGFBP7 GALR1 NOVA1 CSMD3 INTS6L KIF26A CAST TULP1 GALNT9 TMCC1 MYT1L SGCZ
Column: pone.0040736.s005.doc-0-Gene_symbol
Caption: for the candidate genes identified in Table 3 and Figure S1 are given in **Table S1**  Full gene names of candidate genes for chicken abdominal fat content. The genes in Table 3 and genes in black and blue colors in Figure S1 are included. Human obesity genes are not included, except PC1/PCSK1.(DOC)  Click here for additional data file

Genes (36): GPRC5B ETV5 NUDT3 KCTD15 FTO QPCTL FANCL DGKG MTCH2 TRA2B MAP2K5 DNAJC27 CHST8 NEGR1 SLC39A8 GNPDA2 CADM2 LRP1B TNNI3K PRKD1 ZNF608 TFAP2B NRXN3 BDNF SEC16B RPL27A MTIF3 FAIM2 RPGRIP1L BCDIN3D MC4R RASAL2 MMP2 PTBP2 TMEM18 LIN7C
Column: pone.0040736.s006.doc-0-Obesity_gene
Caption: given in Figure 2, which also displays the locations of human obesity genes [2–12; **Table S2**]  Human obesity genes on the chicken genome. (DOC)  Click here for additional data file

Paper: PMC3394724
